Paper: PMC4269473
Gene lists read by software from the paper's tables and supplementary files (Rummagene). Names were converted to human gene symbols, whatever the organism studied; row order is not kept.

Column: v1.xml-Table_1-Target_mRNA
Genes (9): TIMP4 SERPINE1 TIMP1 BLOC1S3 RPL19 MMP3 MMP12 MMP9 MMP2
